Paper: PMC11578708
Gene lists read by software from the paper's tables and supplementary files (Rummagene). Names were converted to human gene symbols, whatever the organism studied; row order is not kept.

Column: DataSheet1.pdf-5-PHB
Genes (5): RGS14, PLA2G15, POLR2L, PMP22, PRR11

Column: DataSheet1.pdf-5-PARP9
Genes (5): POU3F1, PML, PDGFRL, PI4K2B, POU2F1
